Source: Rummagene, which extracts columns of genes from supplementary tables. Genes are given as human symbols even where the study used another organism, and not in the table's order.

Genes (13): CCL23 CXCL10 CXCL11 CXCL5 CXCL6 CXCL9 HGF IL17C IL5 IL7 LTA MMP10 VEGFA
Column: fimmu-12-797336.nxml--Unnamed_0
Caption: 18 months, the plasma levels of 25 factors related to inflammation were dysregulated ( **Table 3**)  Dysregulated plasma inflammatory markers in IgGsdFactorCCL20CCL23CCL3CSF-1CXCL1CXCL10CXCL11CXCL5CXCL6CXCL9FGF-23HGFIFN-gIL-17CIL10IL18IL5IL6IL7IL8MMP-10TNFTNFBTNFSF14VEGFA

Paper: PMC8785394
